Paper: PMC7482927
Source: Rummagene, which extracts columns of genes from supplementary tables. Genes are given as human symbols even where the study used another organism, and not in the table's order.

Column: pone.0238594.s019.xlsx-Table_S2-Gene_name
Caption: RNAs. Similar trends were seen with gene sets analyzed with lower stringency cutoff values (**S2 Table**)  IEGs identified with statistical cutoff of FDR<0.1.(XLSX)  Click here for additional data file
Genes (45): ATF3, BHLHE40, BTG2, CALD1, CEBPD, CLDN4, CSF1, CSRNP1, CXCL14, CXCL2, DUSP1, DUSP2, EDN1, EGR1, EGR2, FOS, FOSB, GADD45B, GARIN4, HES1, HSPA1B, ID1, ID2, IER2, IRF2BP2, JUN, JUNB, JUND, KLF10, KLF2, KLF4, KLF6, LAMB2, NR4A1, NR4A2, PNRC1, PPP1R15A, RHOB, SOCS3, SOX9, SREBF1, TGIF1, TOB1, ZFP36, ZFP36L2

Column: pone.0238594.s027.xlsx-Table10_GeneLists-Unnamed_0
Caption: respective subpopulations we determined GO terms for each of the 6 upregulated gene sets (S5–**S10**)  Gene lists with expression profiles selected from literature.(XLSX)  Click here for additional data file
Genes (30): ANLN, BIRC5, BUB1, BUB1B, CCNB1, CCNB2, CCNE2, CDK1, CDKN3, CENPA, CENPF, CEP55, CKAP2, DLGAP5, EZH2, H2AZ1, KIF23, MCM2, MELK, NEK2, NME1, NUSAP1, PCLAF, RACGAP1, RRM2, SQLE, TK1, TOP2A, TTK, ZWINT

Column: pone.0238594.s027.xlsx-Table10_GeneLists-Unnamed_1
Genes (34): ANP32E, BARD1, CDCA3, CHEK2, CIT, CKS1B, DCLRE1B, DIAPH3, DNMT1, DSCC1, GINS1, GINS3, HELLS, MCM2, MCM3, MCM4, MCM6, MXD3, NASP, NUP107, PCNA, PLK1, POLA2, POLD1, PRKDC, PTTG1, SSRP1, SUV39H1, TCF19, TIPIN, TMPO, TOP2A, TRIP13, UBE2T

Column: pone.0238594.s027.xlsx-Table10_GeneLists-Unnamed_2
Genes (87): ASPM, ATAD2, BIRC5, BUB1, BUB1B, CCNA2, CCNB1, CCNB2, CDC20, CDC7, CDKN3, CENPA, CENPF, CENPU, CEP55, CIRBP, CKS1B, CKS2, CST3, DBF4, DLGAP5, DSCC1, DTL, ECT2, ESPL1, FANCI, FBXO5, FEN1, FOXM1, GPSM2, GTPBP4, HMGB2, HMMR, IGFBP4, IL6ST, ISG20L2, KIF11, KIF14, KIF15, KIF20A, KIF23, KIF2C, KIF4A, LAMB2, MAD2L1, MCAM, MCM4, MCM6, MELK, MSH2, MTIF2, NCAPG, NCAPH, NDC80, NEK2, NUSAP1, OIP5, PAICS, PBK, PCLAF, PDSS1, PRC1, PTTG1, PUS7, RACGAP1, RAD51, RAD51AP1, RCC1, RFC4, RRM2, SKP2, SMC2, SMC4, SNRPA1, SPDL1, SPTAN1, STMN1, TALDO1, TBC1D31, TOP2A, TPX2, TRIP13, TTC13, TTK, UBE2C, UCK2, ZWINT

Column: pone.0238594.s027.xlsx-Table10_GeneLists-Unnamed_3
Genes (138): ASF1B, ASPM, AURKA, AURKB, BIRC5, BRCA1, BUB1, BUB1B, BUD31, CASP2, CCNA2, CCNB1, CCNB2, CDC20, CDC25A, CDC45, CDC6, CDCA2, CDCA3, CDCA7, CDCA7L, CDCA8, CDK1, CDK2, CDKN2C, CDKN3, CENPA, CENPE, CENPF, CENPK, CENPU, CENPW, CEP55, CHEK1, CKAP2L, CKS2, DBF4, DDIAS, DDX39A, DEPDC1, DEPDC1B, DLGAP5, DNMT1, DSN1, DTL, DTYMK, E2F7, ECT2, EME1, ESPL1, FANCD2, FANCI, FBXO5, FOXM1, GAS2L3, GINS1, GINS2, GJC1, GPX7, GTF2IRD2, GTSE1, HJURP, HMGB2, HMMR, IGF2BP3, KIF11, KIF14, KIF15, KIF20A, KIF23, KIF2C, KIF4A, KIFC1, KNL1, KNTC1, KPNA2, LMNB1, LMNB2, LRR1, MAD2L1, MCM2, MCM3, MCM6, MCM8, MELK, MKI67, MND1, MYBL2, NCAPG, NCAPG2, NCAPH, NDC1, NDC80, NEK2, NRM, NUF2, NUSAP1, PARPBP, PBK, PCLAF, PCNA, PDIA4, PIMREG, POC1A, POLE2, PRC1, PTBP1, PTTG1, RACGAP1, RAE1, RBBP8, RFC2, RFC3, RFC4, RNASEH2A, RRM2, SGO2, SHCBP1, SMC4, SNRPB, SPAG5, SPC24, STIL, TACC3, TCF3, TIMELESS, TK1, TOP2A, TPX2, TRIP13, TTK, TYMS, UBE2C, UBE2S, USP1, ZNF765, ZNF850, ZWINT

Column: pone.0238594.s027.xlsx-Table10_GeneLists-Worksheet_to_enter_further_gene_lists_depending_on_importance_for_DEG_experiments
Genes (64): ANLN, ARHGEF39, ASF1B, ATAD2, AURKB, BARD1, BRCA2, CAV1, CCNB1, CDCA2, CDCA5, CDCA8, CDKN3, CENPE, CENPK, CENPM, CENPN, CENPU, CENPW, CEP55, CIP2A, CKS1B, DDX39A, DLGAP5, ESPL1, FAM111B, GAS2L3, GEN1, GMNN, H3C2, HMGB1, HMGN2, ITGB3BP, KIF11, KIF14, KIF20B, KIF22, MCM10, MCM3, MCM4, MTBP, NCAPG2, NCAPH, NDC80, NEK2, NRM, NUSAP1, PARPBP, PBK, PTMA, RAD51AP1, RAD54B, RFC2, RRM2, SHCBP1, SPC25, TACC3, TRIP13, TROAP, TUBA1B, UHRF1, USP1, VRK1, ZWINT

Column: pone.0238594.s027.xlsx-Table10_GeneLists-Unnamed_5
Genes (63): ANAPC10, BARD1, BLM, BRCA1, BUB1, CHEK1, DAPK1, DCLRE1C, DHFR, DNMT1, DNMT3A, DUT, ESCO2, EXO1, FANCC, FANCE, FEN1, GINS2, GINS3, GINS4, INO80D, KNTC1, LIG3, MCM2, MCM3, MCM5, MCM6, MLKL, MND1, MRE11, MSH2, NBN, PCNA, POLB, POLE2, POLR2D, PRKCA, PSMA6, PSMC3IP, PSMD12, PSMD14, RAD51, RAD51C, RAD51D, RFC2, RFC4, RNF168, RRM1, RRM2, SEH1L, SUMO1, TDG, TERF1, TIMELESS, TOP3A, TOPBP1, TP53, TYMS, UHRF1, UNG, USP1, XPA, ZWINT

Column: pone.0238594.s027.xlsx-Table10_GeneLists-Unnamed_6
Genes (24): ADM, ALDOA, ANGPTL4, BNIP3, CA9, CCNG2, CXCR3, EPO, ERO1A, HK1, HK2, HMOX1, L1CAM, LDHA, LOX, NDRG1, P4HA1, P4HA2, PDK1, PGK1, PLOD1, SLC2A1, SLC2A3, VEGFA

Column: pone.0238594.s027.xlsx-Table10_GeneLists-Unnamed_7
Genes (82): ADM, AK3, ALDOA, ANGPT2, APEX1, BHLHE40, BIK, BNIP3, BNIP3L, CA12, CA9, CCL2, CCNG2, CD99, CDKN1A, CDKN1B, COL5A1, CP, CXCL8, DDIT3, EDN1, EDN2, ENO1, ENPEP, EPAS1, EPO, F3, FGF3, FLT1, FOS, FTL, GAPDH, HDAC9, HGF, HIF1A, HK1, HK2, HMOX1, IGF2, IGFBP1, IGFBP2, IGFBP3, IL6, JUN, KRT17, L1CAM, LDHA, LRP8, MIF, MMP13, NFKB1, P4HA1, PDGFB, PFKL, PFKP, PGF, PGK1, PKM, PLAUR, PRPS1, PTGS2, RP1, SAT1, SLC2A1, SLC2A3, SPP1, STC1, TAGLN, TEK, TF, TFF3, TFRC, TGFA, TGFB1, TGFB3, TGM2, TH, TXN, VEGFA, VIM, XRCC5, XRCC6

Column: pone.0238594.s027.xlsx-Table10_GeneLists-Unnamed_8
Genes (100): AIM2, ANGPTL4, ARHGEF2, AXL, BACH1, CADM1, CARD19, CD109, CD52, CD82, CDKN1A, CFB, CHI3L1, CIB1, CITED1, COL6A1, COL6A2, CRIP1, CTNNA1, CXCL8, DBNDD2, DDR1, DRAP1, ENO2, ERO1A, ESYT2, FGFRL1, FN1, FOSL1, FSTL3, GADD45A, GBE1, GEM, GLRX, GLRX2, GNB2, GPC1, HAPLN3, HPCAL1, IGFBP3, IL18BP, JMJD6, LCN2, LOXL2, LTBP3, MAP1B, MT2A, MTHFD2, NECTIN2, NGFR, NNMT, P4HA2, PDXK, PEA15, PFKFB4, PHLDA2, PLAUR, PLEC, PMAIP1, PPFIBP1, PPL, RAB36, RHOC, RIN1, S100A10, S100A16, S100A4, S100A6, SDC4, SEC14L2, SERPINE1, SESN2, SH3BGRL3, SLC16A3, SLC16A6, SLC22A4, SLC25A37, SLC2A1, SOD2, SPATA13, SPHK1, STRA6, TBC1D8, TCN1, TENT5A, TIMP1, TMEM45A, TMSB10, TMT1B, TNFRSF12A, TREM1, TRIM47, TRIML2, TUT7, TYMP, UBE2C, UBE2J1, UCN2, UPP1, ZYX

Column: pone.0238594.s026.xlsx-Table_S9-BRC12_CD184
Caption: migration which all appear as cellular processes indicated for the BRC12/CD184lo subpopulation (S7 and **S9**)  Select genes differentially expressed in BRC12/CD184lo and BRC13/CD49flo.A number of members of the keratin family of genes (a) as well as functionally relevant hypoxia genes (b) were found to be regulated in a very similar fashion in BRC12 and BRC13 subpopulations.(XLSX)  Click here for additional data file
Genes (18): ANGPTL4, CA9, KRT14, KRT16, KRT17, KRT23, KRT4, KRT5, KRT6A, KRT6B, KRT77, L1CAM, LDHA, LOXL2, LOXL4, P4HA1, SLC2A1, VEGFA

Column: pone.0238594.s026.xlsx-Table_S9-BRC13_CD49f
Genes (17): ANGPTL4, CA9, KRT14, KRT16, KRT17, KRT23, KRT4, KRT5, KRT6A, KRT6B, KRT77, LDHA, LOX, LOXL2, P4HA1, SLC2A1, VEGFA
